Gene lists read by software from the paper's tables and supplementary files (Rummagene). Names were converted to human gene symbols, whatever the organism studied; row order is not kept.

Genes (22): UBASH3B LLPH PGR RBCK1 BLCAP GOLGA4 PADI2 TGM7 DIDO1 OSGEPL1 PSD3 METTL3 KIAA1755 ERG RIC1 KIT KIF2A ASXL2 AOC2 ARHGEF38 B4GALNT2 MYO6
Column: 12943_2022_1635_MOESM3_ESM.xlsx-s220_AML1-ETO-Unnamed_6
Caption: (WES) and gene fusion detection based on bulk RNA-sequencing. We detected between 4 and **2**  Additional file 3: Supplemental Table 2. Dynamic changes of mutations between Dx and Re (WES) and detected fusion genes from bulk RNA-Seq

Genes (8): RNF19A CCDC158 RAP1A PCYT2 KIT ASZ1 DHX15 MAPK6
Column: 12943_2022_1635_MOESM3_ESM.xlsx-s914_AML1-ETO-Unnamed_6

Genes (31): LSM10 HKDC1 CCND3 DNMT3A NPM1 RBM4 SLCO3A1 FREM1 RAD9A ABL1 TRAPPC10 YY1 GPR17 CROCC ADARB1 MACF1 HINT3 HEATR5B NRAS NKX2-1 FEZF2 RXRA CNGA3 ZNF831 HEXIM1 FLT3 LPIN1 NF1 LAMB4 NPR1 WT1
Column: 12943_2022_1635_MOESM3_ESM.xlsx-s232_FLT3-ITD-Unnamed_6

Genes (15): HAL TMEM129 DLG2 MT-ND4 TOX PDP1 SMC3 DNMT3A NPM1 CHRNA6 TIAM1 PPP4C COPA ABCB11 FLT3
Column: 12943_2022_1635_MOESM3_ESM.xlsx-s292_FLT3-ITD-Unnamed_6

Genes (12): FLT3 BTRC MCHR2 GRK5 WT1 IGSF8 SPEN CEBPA XRCC1 P4HTM CCDC18 RANBP2
Column: 12943_2022_1635_MOESM3_ESM.xlsx-s2275_FLT3-ITD-Unnamed_6

Genes (20): ITGB7 AMFR PPRC1 SPATA31A6 DNMT3A DCX SGCA SLC4A3 FAXC HR IDH1 KCNAB2 FAT3 NHSL2 RTF1 FLT3 NBPF19 UBA2 PNMA2 IRGC
Column: 12943_2022_1635_MOESM3_ESM.xlsx-s3432_FLT3-ITD-Unnamed_6

Paper: PMC9389773
